Paper: PMC12486756
Gene lists read by software from the paper's tables and supplementary files (Rummagene). Names were converted to human gene symbols, whatever the organism studied; row order is not kept.

Column: 13041_2025_1248_MOESM1_ESM.xlsx-results-SymbolId
Genes (516): RET, PIK3CG, ADIPOQ, NUDT5, PLCG2, ACADSB, PPIG, AKR1A1, SST, CALR, MAPK10, FXN, GSS, IRF1, SRXN1, AKR1B1, HADH, CHCHD10, EGF, MBL2, MAPKAPK5, MMP1, ETFA, NFKB1, TPM1, CDKN1B, BCL2L11, CYCS, RPS6KB1, CCL5, BACH2, TP53, PNKP, PRKCA, CTSB, NFE2L1, PEX5, PDLIM4, PCNA, NCF2, YBX1, ARG1, ODC1, ASL, CDH5, EIF2S1, STAT3, DYNLL1, ADCYAP1, PLA2G7, TIMP1, IL2, GLUL, GHRL, PPIF, CCL2, IL10, TXNRD1, HGF, PTGS2, CHGA, ITGB2, CAT, CASP8, BECN1, EIF4EBP1, VCL, TNFSF10, FMR1, CPT1B, LTF, PPIA, PIEZO1, CASP3, PDYN, COMT, TXN, ACHE, RAC2, KLF4, ACE, CXCL8, CCL3, LRRK2, MAPK14, XRCC1, POMC, AGT, GFER, MDH2, HSPA13, SNCA, TG, AKR1C3, ECHS1, NCF1, CTNNB1, LYN, IL1RAPL2, PARK7, NOTCH3, TXNIP, IL12B, ALDH2, PTK2B, CD36, CHEK1, CHEK2, VCAM1, HSPA9, CD44, FH, IDO1, SMPD1, TIAL1, TNFRSF1A, FARS2, MSR1, FASLG, ARRB1, CYP3A4, COX5A, VIM, GCLM, PLAT, SOD2, ANGPT2, SPR, INSR, GSTM3, SUOX, SERPINE1, ZFAND1, LDHA, DAPK1, RHOA, CUL3, FYN, DDAH1, NFKBIA, HMGCR, TLR4, CCK, MSRB2, DNM2, TNFSF11, KL, CRH, NDUFS4, SLPI, MAP2K4, BAG3, GPX2, BMP2, PLA2G2A, APOH, PRKCG, G3BP1, SMAD2, CYB5A, MAPK13, IGF1, STIP1, MUC1, IDH1, IGF1R, ARG2, LONP1, AHSP, HBEGF, FGF1, PTPN6, F3, ADH1C, LEP, MAPK9, SHC1, PLCG1, BRAF, CXCL1, PENK, UGT1A1, ACE2, TEK, NPM1, PDK1, MAPKAPK3, VDR, HAO1, GAPDH, IL1B, IL18, GPX7, SETD2, CRAT, TAC1, UBB, HMOX2, HSP90B1, PTPN1, GSTT1, PRDX1, NPPB, ACP1, SELE, TGFB2, NTRK2, BMP6, EIF2AK4, TLR2, TJP1, FOXO3, ISCU, APP, CSNK2A1, HSPA8, GLA, JAK2, VIP, CAV3, IL13, CAPN2, BLVRB, HPRT1, MLYCD, MMP13, GAL, MAPK3, BCL2A1, FGF2, COL2A1, SERPINF1, AKR1C1, PIN1, CD40LG, TMX2, MMP9, NAGLU, LCAT, MAP2K3, THBS1, NDRG1, GSTZ1, MAPK12, CYB5R3, ACADM, CDKN1A, PDIA3, NDUFV2, DECR1, KLK3, VASP, CFLAR, MAP2K1, CREB3L1, ADAMTS13, TGFB1, BCL2L1, PLAU, BIRC5, REN, RPS27A, GPX1, FGF7, ACADS, GSTA4, UGT1A6, NCF4, PYCR1, RCAN1, DYRK3, ATF6B, AGER, TFAM, PGR, APEX1, ANXA2, GH1, NR1H2, ADH5, IL4, BCHE, APOB, PLG, LDLR, QDPR, CSF1, HSP90AB1, IL1R1, GLRX, LTA, PRNP, IL1RN, NOTCH1, FASN, SMAD3, CDC42, ADH7, AMBP, DLG4, CIRBP, PDGFB, FLT1, PSMA7, IGFBP1, APOA2, MAP2K6, HP, NR3C2, MAP2K2, DDIT3, IL3, NAMPT, NDUFB8, HSD17B10, SELP, KEAP1, CHKB, HSPA6, HMOX1, MPO, CLU, PTH, HSPA1B, PDE4A, MSRB3, G6PD, PIK3R1, ELAVL1, SERAC1, ALB, APOE, SERPINA1, CRYAA, ATF6, SQSTM1, PPARGC1A, PTS, TARDBP, PDE5A, HSF1, HSPA1A, CAPN3, RAC1, FBXL4, YWHAZ, SCARA3, HSPA5, HBB, VWF, STK24, CS, ELANE, POLR1C, MUTYH, SORD, PARP1, PSIP1, PRKG1, CASQ2, CP, GCK, G3BP2, RETN, PRKCZ, FAS, UCN3, EPHA3, JUN, MCL1, SMAD4, TNFRSF1B, TTN, TALDO1, RPS3, ALDH3A1, C1QBP, SIRT3, ANG, RAF1, MB, PRDX3, APAF1, ICAM1, MMP3, MDM2, UCHL1, F5, MIF, CPOX, BACH1, ACADL, FTL, HDAC2, MAPKAPK2, GSR, MICA, OXT, CRP, LPO, ALDH3B1, PGD, GSTO1, MYC, ABL1, MANF, SIRT2, AS3MT, SCO1, NUDT1, GPT, GSTM4, FOXL2, PRKCB, GSTA1, PTEN, OLR1, PTPN11, GFAP, SELL, HMGB1, ANK2, GCDH, ADH1B, PON1, BNIP3, ERN1, NQO1, CLEC4A, BCL2, HRAS, ALKBH2, PPARA, TNF, ATXN3, MMP2, AKT1, PRDX6, AKT2, SCN4B, PRDX4, UBC, CCNA2, PRDX5, VEGFA, APOA1, KDR, SRC, IL1A, SOD3, HTRA2, POR, DES, LCN2, RB1, RNASE3, RAD51, F8, MICB, MAPK1, P4HB, IAPP, SOD1, STAT1, ALAD, HSPB1, GDF15, LGALS3, EIF4E, NPPA, TGM2, HTR2A, ACADVL, ELK1, ADM, GCH1, GJA1, CTSD, TFRC, STUB1, EPO, INS, KNG1, HSPG2, SYK, AIFM1, SNTA1, HPX, CEBPB, EDN1, MAPT, IFNG, BDNF, PECAM1, EGFR, CYGB, ACAA1, GLRX2, GSTM1, F2, MSRA, TPO, GRB2, GDNF, CREBBP, XDH, CAMK2A, BAD, TF, H6PD, SPP1, MECP2, FN1, MAPK8, PRL, ANXA5

Column: 13041_2025_1248_MOESM1_ESM.xlsx-cis-eqtl-Symbol
Genes (17): LCAT, SMAD3, BCL2, CAPN2, ATXN3, ATF6B, RPS3, HDAC2, PDK1, CYCS, YBX1, GCK, AKT1, PGD, CRAT, JAK2, SERPINA1

Column: 13041_2025_1248_MOESM2_ESM.xlsx-eqtlsnp-outcome; 13041_2025_1248_MOESM2_ESM.xlsx-eqtlsnp-Symbol
Genes (30): MICAL1, ALOX12, BCL2, ADRB1, CBS, KLF2, PAK1, CLU, DHCR24, MANF, CASP8, QRSL1, NARS2, SCD, HSPA1B, ME1, C9orf72, CANX, HLA-B, PPARGC1A, PXN, EGF, ETFB, THBD, TOR1A, ACOX1, NDUFA2, TSPO, NOA1, PDK1

Column: 13041_2025_1248_MOESM2_ESM.xlsx-eqtlresult-outcome
Genes (29): THBD, QRSL1, HLA-B, ME1, PXN, NOA1, TOR1A, EGF, PAK1, ADRB1, HSPA1B, ABCA1, SCD, CLU, C9orf72, ETFB, ALOX12, TSPO, CBS, CANX, MANF, MICAL1, CASP8, NARS2, PDK1, DHCR24, PPARGC1A, NDUFA2, BCL2

Column: 13041_2025_1248_MOESM3_ESM.xlsx-S15-Patient
Genes (14): SIGMAR1, SETX, SPG11, VAPB, CHMP2B, FUS, UBQLN2, ANG, FIG4, TARDBP, PFN1, ALS2, OPTN, SOD1
